Paper: PMC4678490
Source: Rummagene, which extracts columns of genes from supplementary tables. Genes are given as human symbols even where the study used another organism, and not in the table's order.

Column: 40360_2015_Article_38.nxml--Gene
Caption: ligase modifier subunit (GCLM), glutathione synthase (GSS), glutathione reductase (GSR) and glutathione S-transferase pi **1**  Sequences of primers used in RT-PCR analysisGCLCreverseGCLMGSSGSRGSTP1GAPDH
Genes (6): GSR, GSTP1, GAPDH, GSS, GCLC, GCLM
